Paper: PMC7454291
Gene lists read by software from the paper's tables and supplementary files (Rummagene). Names were converted to human gene symbols, whatever the organism studied; row order is not kept.

Column: supplementary_table_1-r_bbaa079.xls-uniprot-yourlist_M20200317A9446-Symbol
Genes (63): ESR2, CYP2E1, PTPRC, ACP1, ELANE, CYP2C9, F2RL1, DRD2, MAPK1, KDM6B, CYP1A2, ABCB1, ADRB1, DBH, ADORA3, BDKRB2, CYP3A4, CXCR2, DRD1, MAPK3, CCR5, CXCR1, ADRB2, PAM, EDNRA, EGLN1, STAT3, JUN, VAV1, EGFR, HTR2A, FOLH1, PPP3CA, NFE2L2, DRD3, ADRB3, ADORA1, CASP1, MMP9, AVPR1A, ERBB2, CYSLTR1, CTSG, MAPK14, FYN, ADORA2A, MMP1, CYP2C19, PPARG, PTAFR, VDR, LCK, FLT1, PRKCA, LCT, PTGS2, HRH1, CYP2D6, ACHE, AR, NR3C1, DUSP3, SLC6A3
